Paper: PMC10943055
Source: Rummagene, which extracts columns of genes from supplementary tables. Genes are given as human symbols even where the study used another organism, and not in the table's order.

Column: main.nxml-Table_2-Protein_name
Genes (20): BST1 CD82 CEACAM6 CEACAM8 CHMP2A CLC EPX FTH1 FTL GAS2L3 HLA-B HNRNPM MX1 NAMPT NCSTN NPC2 PADI4 PGLYRP1 RNASE2 SLC27A4

Column: mmc1.pdf-0-Fold_Change
Genes (38): ALDOA ARHGAP18 ARHGDIA ARPC5 CTSZ EEF1D EHD1 FLNA GPX4 GSR HK2 HSP90AB1 HSPA1A IPO7 KIF5B MSN NCKAP1 NDUFS1 NPEPPS PGD PGK2 PRAF2 RHOA RPL19 RPS13 RPS3A SARS1 SEPTIN7 SLC16A3 STAT5A SYK TF TMBIM1 TPT1 UGP2 UNC45A VAMP8 VPS35
